Paper: PMC10562253
Source: Rummagene, which extracts columns of genes from supplementary tables. Genes are given as human symbols even where the study used another organism, and not in the table's order.

Column: 41588_2023_1490_MOESM4_ESM.xlsx-Supplementary_Table_9-Unnamed_0
Caption: a broad range of fitness effects and mutation rates (Fig. 2a, Extended Data Figs. **1**)  Supplementary Tables 1–9
Genes (6): ASXL1 CHEK2 DNMT3A ETV6 L3MBTL1 TET2
